Gene lists read by software from the paper's tables and supplementary files (Rummagene). Names were converted to human gene symbols, whatever the organism studied; row order is not kept.

Genes (9): SLC9B1, IGFBP1, FGA, HSPA5, ADH4, SULT2A1, PRG4, ASAH2B, APOB
Column: supp_gr.277177.122_Supplemental_Material_.pdf-4-Gene
Caption: Supplemental Material

Genes (8): TMEM184C, ALDH2, FGB, PPM1B, SNRPD3, POLR2L, HNRNPA2B1, MPC2
Column: supp_gr.277177.122_Supplemental_Material_.pdf-5-AGT
Caption: Supplemental Material

Paper: PMC10234309
